Source: Rummagene, which extracts columns of genes from supplementary tables. Genes are given as human symbols even where the study used another organism, and not in the table's order.

Genes (6): LMNB1 PDYN SACS SETX SYNE1 TGM6
Column: v1.xml-Table_1-A

Paper: PMC3323119
